Source: Rummagene, which extracts columns of genes from supplementary tables. Genes are given as human symbols even where the study used another organism, and not in the table's order.

Genes (173): ADCY3, ADPGK, AGBL2, AGBL4, AK5, ALDOA, AMPD2, ANKS1A, APOBR, APOC1, APOE, ASB4, ATP2A1, ATXN2L, BBS4, BCDIN3D, BCKDK, BDNF, BLTP3A, BOLA2, BOLA2B, C1QTNF4, CADM1, CADM2, CALCR, CBLN1, CELF1, CENPO, CERT1, CLIP1, CMPK1, CNOT9, CREB1, CYP17A1, CYP27A1, DENND2B, DIABLO, DMXL2, DNAJC27, DOC2A, EHBP1, ELAVL4, ERBB4, ETS2, ETV5, FAIM2, FAM180B, FANCL, FBXL19, FHIT, FIGN, FOXG1, FOXO3, FTO, FUBP1, GABRG1, GBE1, GDF15, GIPC2, GIPR, GLDN, GNAI3, GNAT2, GNPDA2, GPRC5B, GRID1, GRP, HHIP, HIF1AN, HIP1, HMGCR, HNF4G, HSD17B12, IFNGR1, IFT38, IL22RA2, INO80E, IPO9, IRS1, KAT8, KCNK3, KCTD13, KCTD15, KLF7, KNTC1, LINGO2, LMOD1, LMX1B, LRFN2, LRP1B, MADD, MAN1A1, MAP2K5, MAPK3, MC4R, MCM9, MIS12, MTCH2, MTIF3, NAV1, NCOA1, NDUFB8, NDUFS3, NECTIN2, NEGR1, NLRC3, NPAS1, NPC1, NR1H3, NRXN3, NT5C2, NUP54, NUP88, OLFM4, OLIG3, PACRG, PAX2, PCDH9, PLCD4, POC5, POM121C, POMC, PRKD1, PRKN, PSIP1, PSMG1, PTBP2, RABEP1, RARB, RASA2, RIOK3, RIT2, RPAIN, RPTOR, SBK1, SCARB2, SCG3, SEC16B, SEC31B, SH2B1, SKOR1, SLC39A8, SLX4, SMG6, SRR, STIL, STK36, STX1B, STX4, STXBP6, SULT1A2, TAL1, TAOK2, TCF7L2, TFAP2B, TLCD3B, TLR4, TMEM160, TMEM18, TNNI3K, TOMM40, TRIM66, TUB, TUFM, UBE2E3, USP33, USP37, VPS33A, WNT8B, YPEL3, ZBTB38, ZFP64, ZNF668
Column: 12863_2016_425_MOESM3_ESM.xls-Table_S2-SNPs_Biol_pathw_cat-Unnamed_1

Genes (144): ABCA1, ADAM23, ADAMTS9, ADCY3, ADPGK, AFG2A, AGBL4, ASB4, ATP2A1, BCDIN3D, BCL2, BDNF, BMP2, BTNL2, CADM1, CADM2, CALCR, CALCRL, CBLN1, CCDC171, CCDC92, CEBPA, CLIP1, CMIP, COBLL1, CPEB4, CREB1, DCST2, DMXL2, DNM3, DOC2A, EHBP1, ELAVL4, ELP3, EPB41L4B, ERBB4, ETV5, EYA2, FAIM2, FAM13A, FANCL, FHIT, FIGN, FLRT1, FOXO3, FTO, FUBP1, GALNT10, GBE1, GDF5, GNAT2, GNPDA2, GORAB, GPR61, GPRC5B, GRID1, GRP, HHIP, HIF1AN, HIP1, HMGA1, HNF4G, HOXA11, HOXC13, HSD17B12, IFNGR1, ILRUN, IRS1, ITPR2, JUND, KAT8, KCNJ2, KCNK3, KCTD15, LINGO2, LMX1B, LRFN2, LRP1B, LY86, MAN1A1, MAP2K5, MAP3K1, MC4R, MEIS1, MSC, MTCH2, MTIF3, NAV1, NEGR1, NFE2L3, NKX3-1, NLRC3, NMU, NPC1, NRXN3, NT5C2, OLFM4, PACRG, PBRM1, PCDH9, PEMT, PGPEP1, PLXND1, POC5, PPARG, PRKD1, PTBP2, QPCTL, RAB27B, RABEP1, RALYL, RARB, RASA2, RBM26, RFX7, RIT2, RPL27A, RSPO3, SBK1, SCARB2, SEC16B, SFXN2, SLC30A10, SLC39A8, SMAD6, SMG6, SNX10, STXBP6, TAL1, TCF7L2, TFAP2B, TLR4, TMEM18, TNFAIP8, TNNI3K, TOMM40, UBE2E3, USP37, VEGFA, WARS2, ZBTB10, ZC3H4, ZFP64, ZNRF3
Column: 12863_2016_425_MOESM2_ESM.xls-Table_S1-SNPs_main_risk_scores-Unnamed_1

Paper: PMC4991119
